Paper: PMC13542490
Source: Rummagene, which extracts columns of genes from supplementary tables. Genes are given as human symbols even where the study used another organism, and not in the table's order.

Column: mmc1.pdf-3-Gene
Genes (7): TCEAL1, GAPDH, TIGAR, SERTAD1, HDAC1, FOXC1, BBC3
